Paper: PMC7574992 (part 2 of 2)
Gene lists read by software from the paper's tables and supplementary files (Rummagene). Names were converted to human gene symbols, whatever the organism studied; row order is not kept.

Column: 41421_2020_225_MOESM2_ESM.xlsx-Supplementary_Table_S5-gene
Caption: COVID-19 patients (Fig. 1a). The metadata of these patients is listed in Supplementary Table **S1**  Supplementary Tables
Genes (2354): TNF, MRPL27, MSMO1, RSU1, GNPTAB, NLRC5, EIF4B, UBE2K, CCT4, LEF1, SELENOF, IL10RA, CMTR1, PSD4, ANP32A, EMP3, HLA-DRA, DCLRE1C, SMARCA5, CDKN2D, ATOX1, CIB1, SUB1, P4HB, PI4K2B, RGS10, NCKAP1L, S100A4, SMARCC2, CDC42EP3, STRAP, IK, PSTPIP1, TRADD, ACP5, H3-3B, HYCC2, MFNG, RPL34, CXXC1, WARS1, RPL7A, MLLT6, MBP, EIF5B, RORA, STAG2, XRN1, SLC38A5, TRAF3IP3, COX7B, PSMA3, PSMB6, C1orf21, FGR, ECE1, ATF7IP, NPIPB5, BCL2L14, LSM7, RAB29, CISH, RPL36A, RPS6KA1, SURF4, CCDC107, KIF2A, SHISA5, STK24, CXXC5, TRANK1, MTG1, PSMC5, CDK5RAP1, DCAF5, PTPRCAP, USP20, SYTL1, PIM2, INPP4A, SARAF, ST13, YBX1, KIR2DL4, IL4R, ADSS2, RPAP2, NOL7, CASP7, TAF1B, PPP2R2B, ANXA1, CLIC1, HLA-B, MRPS18C, BCAS2, ARHGEF3, CD59, SLC75A1, CAPZB, DRAP1, TXNIP, UBA52, SERBP1, PSMB10, COX7A2, ACTB, DNAJC10, PRELID1, ZNG1E, HSPA5, RNF213, HM13, UQCR10, SPTAN1, ZNG1A, TFG, ITGB2, SBDS, PTPRA, APH1A, ISG15, NCBP2AS2, KLRB1, IFITM1, SYNGR1, ATF7IP2, SAMD3, FRMD4B, RAB8B, PCYT1A, MCL1, GTF3C6, PSMA5, PDLIM1, MTSS1, RPL27, ATP5MF, SDR39U1, EIF4G2, BANF1, NDUFB3, SMG7, PTGDS, CALR, SYNE2, CORO1B, IPCEF1, ARHGAP30, SFT2D1, SKI, CXCR4, TLK1, ATP5MJ, NAA50, RNF181, TRIM21, SPINK2, SLA2, SUMO1, RAB3GAP1, DNAJC4, NMUR1, CEP350, CTSH, AIDA, CD63, ZC3H12D, NCOA2, NSD3, APOBEC3C, UHRF2, PLAAT3, IL12RB2, FLOT1, VCL, ACTG1, HEG1, TSPYL1, SSBP4, CYTIP, PGD, WSB1, ZRANB2, SRRM1, YWHAZ, UBE2E3, ELOB, PPP1CA, MSH3, PRSS23, STT3B, NBR1, SLC16A3, NMI, SETX, MAPKAPK2, SHFL, RNF167, PIK3R6, ZMYM4, PPP2R2A, TMC8, POC1B, PTPN1, SKIL, USP33, CTBS, PARP11, RBBP7, GPSM3, FKBP5, HELZ2, ILK, TNFSF14, SASH3, SLF1, ZNF638, MAP4, GBP5, TAP2, DDX60L, MRPL20, GBP3, STARD7, ARIH2, ATP5PB, OXLD1, CAP1, GAPDH, RPS29, GPR183, VCPIP1, GOLGA4, KTN1, RAB33A, KIAA0319L, PRKACB, TASL, CH25H, LYST, CXCR3, MYL12A, UBQLN2, TLE5, L3MBTL3, TAPBPL, PGK1, PIN1, CDK2AP2, IRF7, CX3CR1, CD226, SUMO2, PBXIP1, ACIN1, MOV10, MT-ND4, LAMTOR3, NDUFA12, BTN3A2, DEGS1, VPS26B, YARS1, GPATCH8, BLZF1, SLC3A2, FLOT2, GMPR, ADTRP, ZNF652, CCR1, S100B, NDUFA2, SPPL2A, POU2F2, HNRNPA0, XPO1, SELL, CLSTN1, LBH, DDX3X, TAPBP, SPTLC2, CLNS1A, EIF3G, SLC40A1, BCL2, PAG1, LAMTOR4, RFTN1, FHL1, JUNB, LRP10, ASAH1, LYN, ADA2, NME2, ATP6V1G1, LEPROTL1, NR3C1, TXK, PTPN7, FCRL3, COA3, DDX5, PARP4, PSMG2, RPS6KA5, SNX6, TMEM187, USP34, KLRD1, NDUFA3, OSBPL5, IKZF3, FES, MGA, RPS10, MIF, NRDC, GTF2I, B2M, DOCK10, BTG2, MYC, CHD2, TOX, GNG2, SERPINB1, RAB7A, TBCB, GPR65, UBE2A, EBPL, EEF2, ENDOD1, DTX3L, SCAF4, FNBP1, TRA2A, LITAF, GADD45B, PLSCR1, CTSC, KIAA0040, HERPUD2, TMEM71, CD96, PHIP, RCAN3, UBE2B, F2R, MTHFD2, CSRNP1, LDHB, FXYD1, RFX5, NFATC2, MASTL, STAU1, BSG, MAPK1, VPS4B, MSI2, NARF, SLFN12L, NOP10, OTOF, PPM1K, LAMP1, CD70, TMEM154, MAL, HSPH1, LGALS1, FYN, SAT2, WDR37, TMEM230, LAPTM4A, MRPL17, SERINC1, EEF1A1, RUNX2, SPTY2D1, WDR1, BAZ1A, STK38, FBLN7, RHOH, GOLT1B, ZZEF1, SERF2, TOMM22, SIT1, TMSB10, SUPT5H, PRMT2, PARP14, SOX4, TNFSF8, INSIG1, ZNF593, ARGLU1, TLE1, YWHAQ, RSAD2, CLK1, ANXA6, DUSP2, PPIB, CD2BP2, MED30, P2RY8, LDLR, KDM5B, SPN, SRM, C15orf61, CCL3, MRPL54, HERC6, IRF4, SENP7, FCRL6, RPL21, SELENOS, PLCG1, KRT86, UBE2I, BOLA2-SMG1P6, SLC25A3, SPCS3, HLA-DPA1, ARL6IP6, RPN2, CARHSP1, RPL5, BTG1, STK17A, ATP5F1E, DEF6, PSME2, IFIT3, CLEC2D, FMR1, PTGER2, UBE2D2, TIA1, FCGR3A, SMAP2, SCARB2, ERGIC2, RPL4, CKAP2, IFI44L, NELL2, PAQR6, RGS2, VAMP4, RHOA, GLIPR1, RPL19, CLTA, ATXN2L, TBC1D2B, G3BP2, SLC6A6, SYNRG, ID2, TMEM256, PRPF40A, RPL13A, GABARAPL1, MT2A, SMAD7, ATP5F1A, BLTP1, CAPN2, RAN, TXN, PRKCA, TGFB1, SEPTIN9, BZW1, GOLGB1, RPS18, OSM, TMEM59, ARL6IP4, ATP8B2, MGAT5, TUBA1A, MKRN1, PRDX3, HELLS, GALNT6, MAD2L1BP, RAB11FIP1, EFHD2, MAPRE2, OAS1, GNG5, CCDC50, FTH1, RPL8, TSPO, ALOX5AP, HLA-DQA1, SLIRP, CTBP1, KLRG1, ARHGDIB, LASP1, VASP, PLEKHA1, TGFBR2, PREX1, NFE2L2, STX10, PGAP1, INPP5D, BLMH, SEL1L3, INPP4B, JPT1, MYBL1, IFIT2, EMB, CNN2, PNPT1, ATP5PF, TNFSF10, CD4, GBP1, TPI1, ME2, KLHL6, TRIP12, NKG7, PPP3CC, PFKL, RPS3, SH2D1A, HSPA8, GTF3A, OTULIN, RAP1GAP2, MBD1, IDI1, KDM2A, ZNF107, TAGLN2, IQGAP2, SIDT1, SYF2, TRIM22, IL2RB, SETD3, CD38, S100A11, RSL1D1, AKTIP, DAPP1, EWSR1, AAK1, MYADM, DNAJB1, MAD1L1, SEC61B, GK, RPL6, DYNLRB1, ATXN1, CHST2, S1PR1, SCAND1, COX5A, TRMT112, H4C3, LPCAT4, NAMPT, RNF5, CPQ, PDCD4, GSTK1, ERN1, GBF1, COX4I1, RNPEPL1, SH3BP5, PSMA7, TRIM25, R3HDM1, MAP4K4, RAB27A, TIGIT, MAP3K8, PSAP, SDF2, RIPK1, TNFSF13B, HSPA1B, VSIR, LPXN, CHORDC1, MAN1A1, FXYD5, DIP2A, NIBAN1, ESF1, NFKBIZ, SYNE1, TUT4, CD160, USP11, DNAJB14, GCHFR, SORL1, GALNT3, PLEKHF2, RPS16, GZMM, LCK, TMEM170A, RFC1, DAPK2, BMAL1, ZNF224, RAD21, CLDND1, PCSK7, TNIP2, RPS28, ADAM10, ZAP70, FMNL1, NUCKS1, TRIM38, ANKRD11, PPP1R21, PSMB2, WAS, FANCA, CD69, RTRAF, CTLA4, MGAT2, CCND2, EIF4G1, TNFRSF1A, BEX3, ASH1L, RPL10, GCNT1, HNRNPLL, UNC119, HELB, C12orf75, NDUFB10, MT-ND2, VDAC3, CMC1, IL32, C1orf162, HSD17B11, KLF2, UBE2L3, HNRNPC, GTF3C1, CCL2, ANXA2R, RAP1B, ATP5F1C, PDE7A, PRR5, MPRIP, LMO4, C9orf78, TC2N, SEM1, FGD3, PRKAR1A, PDCD1, ARF5, STX16, PPP1CB, ANKRD12, BGLAP, SLC5A3, ITGAL, ATP6V0E2, CHCHD10, RPS20, FBXO7, ROCK1, PSIP1, HAVCR2, ABI1, GPR132, NHP2, NBPF14, ACAP1, GZMK, SH3BP2, ICAM3, CORO1A, FOSL2, MT-ND1, GPRIN3, TYMP, XAF1, PHLDA1, PLP2, SDF4, LUZP1, FBXW5, WHRN, CCR2, WASHC2C, PLEKHF1, GIT1, STK4, FCHSD2, PTPN6, RPL17, UPF3A, ARAP2, ZNF737, WNK1, TMCO1, CYRIB, C21orf91, HIVEP1, FOXP1, TIMP1, HLA-F, FAM177A1, DDT, RIF1, ZBP1, CARD8, SESN3, DSTN, SEMA4D, FTL, TADA3, KLRF1, TRAF1, PYCARD, RTN4, RCBTB2, CARD16, TBX21, ANKIB1, RPS6, STMN3, RAD23A, PFN1, ARCN1, CTSW, PTPN2, GNAS, SLFN5, ARRB2, ZBTB35, CBLB, GLIPR2, RALY, PARP12, NGRN, NDUFA1, PDS5B, LCP1, MCOLN2, N4BP2L2, LPIN2, SRA1, ARHGEF6, SERINC3, CCDC47, COPE, AGTRAP, PCIF1, GIMAP6, SDF2L1, PDE3B, WDR83OS, EPSTI1, MTHFD1, SPATA13, YPEL5, RPS13, FLT3LG, RALA, C1QBP, RFFL, MARCKSL1, SDHC, PRPF38B, PWWP2A, CAPRIN1, HCLS1, RSL24D1, ITK, TDRD7, GSTP1, CD3G, RNF139, NPM1, DBI, MT-CYB, CAPZA1, PRP4K, ID3, CHURC1, MYCBP2, SRSF3, CBFB, SOCS1, MGAT1, LDLRAP1, FAM78A, RBM39, IL18R1, RNF149, RASGRP3, UBALD2, HSH2D, RPS5, LMAN1, POLR3GL, CBX3, PSMA6, DCXR, AP2B1, ODF2L, SLA, TNFRSF14, TSPAN32, KRT81, PI16, ARL4C, APOL2, TOMM20, CCL3L1, ZBTB43, UNC50, IFI27, MYO1G, TOB1, PIP4K2A, SAMD9, CLIC3, HLA-E, AGTPBP1, BBLN, TGIF1, GRAMD1B, CRTAP, LIME1, RPL30, MX2, SRPK2, FYB1, SPATS2L, UBA7, TYROBP, FCMR, ZEB2, TMEM14B, PNP, SEPTIN11, SCLT1, DDX6, CD2AP, CCR7, ZNF394, PELI1, ADGRG3, DUSP4, TGM1, CCAR1, CD58, RGL4, CCR6, PNRC1, NDUFB9, IRF2, PIM3, EIF4A3, SEPTIN1, MAT2B, DNAJA1, PDLIM2, PNN, ZNF791, DERL1, ABLIM1, CHI3L2, VPS13C, BUD31, MACF1, TMEM50A, UBB, PLAC8, TNFRSF18, THAP5, MAT2A, MATK, PARP9, SELENOT, KRT10, OAZ1, BTN3A3, MVP, GPAA1, CD53, ZBTB20, CDKN1A, MIDN, CEP78, MRPS18B, RBPJ, BLOC1S1, EIF3H, ASCL2, HSPE1, CLEC2B, LILRB1, TRIM5, GPR155, RAB37, IRF1, GNB2, FNDC3A, JUN, RNF7, COX8A, CIRBP, CMPK2, PRF1, GNAI3, SAMD9L, ZFP36L1, NAPA, CCNG1, NR4A2, POLR2A, NEDD8, CCR5, OFD1, MAN2A1, TMEM229B, PMAIP1, CARD11, INO80E, HDDC2, POLR2I, CEBPD, H3-3A, B3GNT2, CHST11, TNFRSF1B, BDP1, DCTN3, CREBRF, RPS4Y1, ARFGAP2, KLF3, SLAMF1, SYK, RBMS1, RPS19BP1, CSTB, SNX1, HLA-C, IL27RA, CCNDBP1, AKNA, RNF125, RPL3, ABRACL, SLC27A2, CFL1, RBIS, ILF3, SUSD3, MT1E, RNF144A, DENND4A, SATB1, DUT, LMNA, SAR1B, DYNC1H1, CMIP, SCAF11, ATP5MG, MT-CO2, NSA2, SIK3, OCIAD2, RASGRP1, CDK17, TRAPPC1, PABPN1, ANAPC11, MTRFR, CPNE2, CRIP1, SLC20A1, HSPD1, RAB5IF, S100A9, ZNF683, BCL2A1, NUCB2, PDCD6, KIF21A, FNDC3B, TMED9, UFC1, TAF1D, POLR2B, IFIT1, VPS36, ZNF148, PRNP, SERP1, RPL23A, RBBP6, AMBRA1, RBL2, ZNF428, MRFAP1, RPL38, JMJD1C, POLK, TMX1, TOR1A, NIT1, SLC38A2, CAST, IL18RAP, SEPTIN6, BCL11B, GIMAP5, ANP32E, PAIP2, GSAP, RASGEF1B, SRSF9, TMX4, NUB1, LIMS1, ITGB7, COX7A2L, GIT2, G6PD, ERICH3, GZMB, ATP2B4, MEF2A, SRP14, FGFBP2, STING1, IMMT, SUSD6, HOXB2, DDX60, SOCS3, BARD1, FAU, MT-ND4L, ESD, EXOC2, COL6A2, GBP4, GNLY, USP16, ETV6, TTN, IFIT5, DOK2, BST2, HEXD, CGAS, GRK6, CMC2, LTB, TRIM26, EIF3K, PRDX1, HMOX2, KPNB1, CD101, ANTXR2, FBXO6, PCID2, SLC4A7, CXCL10, NEXN, XRCC6, CENPC, PSMA4, TMBIM6, RGS16, TPST2, FKBP1A, MMADHC, PTP4A2, ARHGAP27, ELK4, CAPG, LGALS3BP, EIF4A2, STK10, COX7C, NUCLEOLIN, STK17B, GOLGA8B, CD74, BBX, APOBEC3H, PCM1, CSK, KEAP1, KPNA5, CCNH, EZR, DTHD1, IFNG, SNRPD1, TENT5A, TWF2, POLE4, TARBP1, CNDP2, PKM, RPS27, ZC3HAV1, PSMB9, ATM, RCC1, COPS6, GCH1, HSBP1, RSBN1L, CD3E, PDE4D, ATP5MC2, NRBP1, PHF11, TMEM106B, TUBB4B, LGALS3, NCF4, JAK1, SQOR, EIF1AY, RPS25, IRF3, PNRC2, AP2S1, MX1, MIB2, SNRPG, TCIRG1, LSP1, PET100, ISG20, FAS, NOP53, HLA-A, RPL31, PPP1R10, STAT4, SUMO3, L3MBTL2, LINS1, GIMAP4, CALM1, PRKCB, SH3GLB1, RPL15, HLA-DRB5, CHMP5, S100A8, BAZ2A, ABCF1, CHMP7, SACM1L, RPS21, ATRX, STARD3, VCF1, FKBP2, AKAP13, ZFYVE26, RARA, TNRC6B, PLEC, IFI16, CXorf38, PPP4C, CIMAP1B, CDK12, DAD1, KDSR, MORC3, ABI3, SIPA1L1, RNASET2, PPP6R1, NICOL1, CHCHD2, HPGD, CNTRL, METTL9, LGALS9, VPS35, ARLN, SLAMF7, ADD1, STAT1, MLKL, ST3GAL5, CD82, MIEN1, CCNL1, CD2, TBL1XR1, TMEM179B, PER1, TES, KLF13, BACH2, TBC1D10C, TNK2, CSF1, CD55, NUMA1, IVNS1ABP, IGFLR1, S100A6, RASSF1, IFI35, PPP1R15A, SLC25A5, PTRHD1, SEL1L, TUT7, DDB2, TREX1, SSR3, DNAJB9, C14orf119, EML4, CAPZA2, RPL13, ZNF706, TOMM5, ATP5IF1, RPS27L, ACTR3, JTB, LAMTOR1, SS18L2, TLE3, DECR1, EIF3J, MAFF, THOC2, NDUFB1, ANP32B, RTF1, S1PR5, APOL3, SRGAP3, GLRX, KAT2B, APOBEC3G, EPC1, CHTF8, HIGD2A, PCBP1, NIN, TSC22D3, CXCR6, ITGAE, RNF19A, RPL39, SELENOW, ARL16, MYL6, HINT1, CASP1, WAC, SAT1, ATP8B4, TCEA3, BAZ1B, TECR, ZNF267, MZT2B, ARPC3, RASGRP2, TTC39C, OTULINL, OXA1L, USP15, GLRX5, CISD1, EFR3A, CISD2, PPP1R16B, SMC6, WDR74, MYL12B, HIF1A, SNRPF, RPS15, GRAP2, FKBP8, HAPLN3, SCP2, IL6R, YWHAE, JAK2, POMP, TMEM87B, PRKD2, TBCC, NSUN2, INPP5K, BRD2, SCGB1A1, APOL6, ANKRD28, GPX4, NUDT4, TRAM1, MT1F, DCAF7, TSEN54, DDX18, SNX17, FOS, RGS1, CAMK4, COX17, HERPUD1, PTPRC, COPB2, SMG1, CYTH1, EEF1D, MYH9, SNRPB, MINDY2, MT-CO3, SCML4, CD46, PXN, WDR82, TP53RK, NCOA3, M6PR, LCP2, PARP8, RMC1, ABCG1, ARL5A, SAMSN1, SH3BGRL3, RPL22, TMEM126B, CARD19, CCDC59, IDH2, SEC61G, PTMS, TMEM140, HMGA1, TMEM14C, CYFIP2, GALNT2, UBC, IL2RA, TAOK1, EIF1, DEK, NPRL2, PALM2AKAP2, CGGBP1, CYBA, NDUFV2, PGAM1, MAX, TNFAIP3, GYPC, TRABD2A, TNFAIP8, TMEM273, CNBP, SNX9, PAXX, NFKBIA, CD44, CTSL, ELF1, CD37, RPLP0, GATA3, BHLHE40, ITGAX, VIM, HDLBP, STAT2, PTPRJ, GIMAP7, GPR174, C6orf62, APBA2, TMOD3, GALM, MRPS6, DENND1B, AZI2, MIER1, IFIH1, ETHE1, CYSTM1, RPS9, ASXL2, RHOC, EEF1G, SDHD, RPSA, TOP1, HNRNPDL, APBB1IP, ANXA2, HMGN2, IL7R, BOD1L1, PLAAT4, SYNGR2, RSRP1, SYTL2, PECAM1, CSNK1G1, CEBPB, NOSIP, FCER1G, ARL4A, CD7, ABHD17A, SNX20, TMEM11, COPZ1, TRIP11, VPS51, KLF12, PRRC2C, CCL5, ANXA11, LAP3, NDUFA6, NDUFS5, SAP18, RPS2, SLC7A5, COX6B1, SET, EIF3E, GSTO1, HLA-DQA2, OGT, XCL2, RPL37, MZB1, TM9SF2, ARPC5L, MSL3, SEPTIN7, RPS11, TMIGD2, ARF6, MEAF6, EEF1B2, ZCCHC2, ERLEC1, LYSMD2, USP25, ARHGAP17, KLF6, EFCAB14, SF3B5, PDIA3, ATP5MC3, RAC1, LSM6, CASP8, ST8SIA4, CALM2, NOTCH1, TRAFD1, CD52, MAF1, HNRNPU, CACYBP, MYD88, CTSA, NDUFB5, LPGAT1, BRK1, PTPN18, ARMH1, TTC3, C11orf21, CDA, DARS1, DHX58, OASL, THEMIS, COG3, LAIR1, LSM5, BIN1, PNISR, UBASH3A, SELENOH, GLG1, TNFRSF25, TARS1, TBK1, MYOM2, PSMB3, RIGI, CMTM6, TMEM167A, PPP1R2, NCOR1, EVI2A, KLF9, DENND2D, CRLF3, HOXB4, PERP, RPL37A, NFKB2, FLNA, PDE4B, PABPC1, KMT2A, FOXP3, GPR171, CITED2, RPS8, HSP90AA1, TMEM43, ZBTB32, PRMT2IP, POLR1H, LY6E, VPS26A, RPL26, CD48, RAB8A, DENR, SF1, VAMP2, XIAP, XBP1, SKAP1, ACADVL, TPM4, RNF187, TBXAS1, AQP3, ARID5B, MRPS14, TSTD1, STX11, FAAP20, ITGAM, GMFG, HERC1, PTGDR, CISD3, IFI44, SRSF5, UXT, CCL4L2, SLC44A2, MED25, ZFP36, EIF6, C12orf57, CKLF, ITGA1, LSR, NINJ1, RELB, NCR3, CCDC167, VAMP5, EOMES, CDKN1B, MRPL10, MANF, USP18, SNX3, MIS18BP1, ASF1A, FCGRT, TRAT1, HLA-DPB1, PIM1, TXNRD1, CDC42, TMEM109, RPL41, NDUFV1, DDHD1, TRABD, YWHAH, RBL1, EVL, IGFBP4, RHEB, TNKS2, CA5B, XPC, REEP5, PPIA, CKS2, RHOG, PRDX6, CLSTN3, MAST4, TMEM243, KIF20B, LAX1, ARHGAP9, NDUFS8, TENT5C, ASTE1, PML, CFLAR, UQCRFS1, PARP10, ZNF217, NAP1L4, SGK1, RPL18, RNF126, CHRNB1, TAF10, SSU72, CARS1, DPY30, RBM8A, MT-ND3, ATG2A, BIRC2, RPLP1, PRPF6, RHOB, TRIM14, CTDSP1, RPL28, RPL14, YIPF4, HSP90AB1, EIF4EBP1, KCNA3, EIF3L, PHB1, ADD3, OGA, TRAF5, SH3KBP1, PAFAH1B1, MOB1A, RPS27A, PTGER4, EGR2, RPS3A, FURIN, MR1, BIN2, RAB9A, TGFBR3, KMT2D, MYO1F, SOCS2, FLII, PASK, FLNB, CCDC85B, HBB, HSPB1, HNRNPF, TMEM160, UBXN2A, SF3B2, PPP1R14B, DGKA, CBLL1, H1-3, IRF9, NASP, NAAA, PRDM1, TANK, SDCBP, PRDX2, IL1RN, N4BP1, DHX15, TIPARP, SHLD1, BAZ2B, THRAP3, GZMA, SMC1A, CCL4, NRBF2, MPC2, UTY, UCP2, RANBP3, BAK1, DDX17, POC5, TINF2, LARP7, BCAP31, TALDO1, EMC6, UBE2L6, MARCHF7, RPS26, SRSF7, RB1, RAB11A, BAG1, KGD4, AKAP17A, RBX1, CREM, RBCK1, CD8B, IER2, RPL35A, CD9, ANKFY1, APRT, MIA3, UPP1, NT5C3A, SLC16A7, FOSB, TESPA1, UBL5, PTK2B, CD27, RPL10A, NBN, IL15RA, CAND1, RALB, FUT8, EIF2S3, ABHD14B, KLRC1, RTP4, ETV7, LRRFIP1, YEATS2, RO60, NHERF1, WTAP, CEMIP2, COX6A1, SKA2, FAM133B, HPS1, VMP1, TTC14, NME3, SH2D2A, ALDOA, CD320, DHX36, LRBA, NME4, HOPX, OPTN, ADGRE5, DIAPH1, PPA1, RPL7, H2AZ2, UQCRB, TAGAP, SYTL3, APOL1, RPL36, RACK1, PDAP1, ZNFX1, COA6, CRTAM, RPS14, ADAR, CNOT6L, KIR3DL2, ATRIP, PDE4DIP, TNFRSF4, GLUD1, RPL29, MSN, ETS2, PDIA6, LDHA, FAM3C, FGD2, SIGIRR, ENO1, SUPT16H, BIRC6, SQSTM1, FHL3, ADRB2, RANBP1, ST6GALNAC4, PLEKHB2, CD40LG, TAP1, BAX, ARPC2, GPBP1, NDUFAB1, HERC5, DYNLT1, FLI1, EIF2AK2, PCF11, CHST12, OAS3, KMT2C, TIMD4, MYLIP, COX6C, CYBC1, SUN2, ITM2C, OSTC, CD300A, PYHIN1, HVCN1, MZT2A, MVD, MAF, PPP1R12A, CNOT1, TMSB4X, ZFYVE28, DNAJB6, C1GALT1C1, BTF3, LDLRAD4, SP100, AP2M1, LY9, MRPL51, HLA-DMA, NCOR2, B4GALT1, RPL32, CHD1, MAGED2, RPL7L1, TPT1, CD5, LPCAT1, ATP6V1F, MT1G, COX5B, CPNE7, DGLUCY, CDC73, LTA, SRGN, CD6, BCL3, FABP5, NAP1L1, SLC25A32, DOP1A, ACSL4, C3AR1, POLR2J, ICE1, TBCD, TFDP2, MRFAP1L1, LMNB1, RASA3, ATP5MK, CD99, PAK2, TTC38, STX17, CD164, CD47, ARID5A, MRPL1, RTCB, PFDN5, UGP2, DENND1C, SMIM26, AHI1, OGFR, RPA3, MLC1, EIF3F, RPL22L1, USP28, SUPT3H, FADD, HCST, RASSF5, DHRS7, ICOS, S100A10, RPS24, NXT1, ARHGAP4, SPTBN1, ATF4, HSP90B1, RPS15A, SP140L, COMMD6, ZNF800, KARS1, HMGB1, VAMP8, MT-ATP6, LST1, NCAM1, COXFA4, PLEK, IL2RG, RNF185, H2AZ1, APMAP, CUL4B, EEIG1, SH3YL1, MTCH1, CNP, STAT5A, CD8A, RPS19, CHD9, GNL3, LYAR, CYLD, RPS6KA3, PRKCH, TOR1AIP1, RASAL3, SHMT2, FYTTD1, YWHAB, ITM2A, NEK7, MYDGF, TOMM7, RBM5, BTN3A1, SOAT1, AREG, MT-ND5, CDK6, SRP19, RPS17, FAM50A, GCC2, SMARCE1, SYPL1, DR1, LGALS8, RPS12, GRIPAP1, TMEM123, NABP1, RPL27A, EIF2A, PPBP, POLD4, HLA-DQB1, EAPP, OXNAD1, FBL, CCND3, GBP2, RPL24, NDFIP1, PIK3R1, LAPTM5, MANEA, HSPA1A, SFPQ, DUSP1, SRI, ITM2B, APEX1, POLR2K, USP10, CAPN12, NLRC3, NFE2L3, ETFB, CAPN15, PCBP2, GLTP, BEX2, ANKRD10, CYB561A3, DNAJC1, AHNAK, HMGB2, NDUFA11, PTPN4, GUK1, SSBP3, ST3GAL1, MESD, UTRN, PIAS1, GRK2, SERTAD1, MGAT4A, SH3BP1, BCL2L11, TMEM35B, OSER1, PTPN12, ANXA5, TSG101, KRAS, PPP1CC, TSPAN5, GZMH, ZBTB38, BIRC3, STUB1, SNRPC, CBR1, SELENOK, RPL18A, ADAM19, KXD1, PARVG, DYNLL1, TBCA, SOD1, TMED5, LAT, CCDC69, TLN1, REX1BD, PRDX4, SSNA1, TCF25, SLC25A12, CPNE1, NACA, DOCK2, ARHGAP25, H2AC6, IGFBP2, RCN2, STARD4, LAMP3, PHF20, UFD1, ERH, SELPLG, IFITM3, NBL1, RPLP2, ISCA1, WASHC4, NCOA1, SELENOM, LAIR2, STOM, SMIM14, ARHGAP15, EPS15, UPF2, IQGAP1, ACSL5, RGS19, IKZF2, RPS7, PFDN2, LAG3, TRIM69, PPP2R5C, PSMC4, LMAN2, NIPBL, RPL23, PEBP1, PCED1B, DAXX, TSPYL2, DGKZ, AKR1C3, ATP5ME, C1GALT1, LBR, AP3M2, TRIM56, CD244, MT-CO1, SPOCK2, CERK, DAZAP2, BATF, RPL12, MLEC, SPINT2, SERPINB9, MBNL1, CCSER2, MYO9B, TPR, NCF1, EIF2S2, ADGRG1, JAK3, CASP4, PRR13, C2CD5, MICB, NDUFB7, PLOD1, MT1X, RPL9, IL16, KLRC3, PTPN22, YPEL3, H1-4, PCGF5, IFI6, TSPAN14, GFOD1, PPM1G, NDFIP2, TNFRSF9, WIPF1, IKZF1, PPP1R18, ARL6IP5, RPS23, MLLT3, GSDMD, NDUFB2, IER3, RASSF4, CDC42SE1, MMP24OS, EVI2B, ZYX, DOCK8, AGO2, DCK, EIF5A, RABAC1, PRDX5, SUPT4H1, RAC2, CIAO2B, COXFA4L3, L3HYPDH, STAT3, CST7, AP1G2, WDFY1, MMP23B, SPCS2, UHMK1, POLR2L, CD3D, SLC2A3, MCUB, SP110, RGCC, PIK3CD, CRIP2, NPDC1, IFITM2, IL6ST, RAP1A, MT-ATP8, UQCRQ, KDM5A, ZNG1B, RNF166, BPTF, IDH3G, AFF1, SP140, RBM3, ZFP36L2, PLEKHA2, EHD4, RUNX3, ITSN2, SPON2, TBC1D1, RPS4X, SLC25A6, PSMD8, ATP6V0E1, ITGB1, PTMA, H1-2, RCSD1, GIMAP2, RESF1, RNF44, STAP1, TCF7, TPM3, LSM4, PABPC4, C16orf54, SPSB3, GNB4, DYNLT3, NUCB1, CELF2, SECISBP2L, ELOVL5, DNPH1, ETS1, RPL35, TRA2B, IFI27L2, XCL1, AFF4, TMED2, IMP3, UQCRH, RPL11, FASLG, GYG1, IGFBP7, OAS2, ITPR1, CALM3, HLA-DRB1, STIP1, SMDT1, SLC39A9, CTSS, MRPL52, CLIP1, SLAMF6, HNRNPA1, DDOST, CD247, ROMO1, GIMAP8, HMGN3, PTTG1, PIK3IP1, DPP4, NMRK1, FIS1, LUC7L3, ERAP2, NDUFB11, NOP58, PLEKHG3, CTSD, PSMB8, PARP1, SAMHD1, LNPEP, DUSP16, HIVEP2, STMN1, NUFIP2, COTL1, ARPC1B, HELZ, ACP1, CASP3, SEPHS2, SLC35E2B, SS18, TMED10, CCNK, GIMAP1, BACC1, VPS37B, PANK2, SRGAP2, IDS, ITGA4, RIPOR2, TMEM62, OSTF1, JAML, NCOA7, H1-10, KMT2E, ACTN4, ADAM8, NDUFAF8, REXO2, CALCOCO2, AOAH, GPR25, TMEM258, KCNAB2, LPIN1, BTG3, CNOT4, KRIT1, AKAP9, RABGAP1L, PSME1, SMCHD1, PRKX, PYURF, FKBP11, TXNDC17

Column: 41421_2020_225_MOESM2_ESM.xlsx-Supplementary_Table_S6-gene
Caption: COVID-19 patients (Fig. 1a). The metadata of these patients is listed in Supplementary Table **S1**  Supplementary Tables
Genes (98): MX2, PPIA, PARP12, EIF2AK2, IFI35, GPR171, IFI27, GBP2, MT-CYB, HLA-E, MT-CO3, IFI6, EPSTI1, RPS4X, ISG20, PTPRCAP, GABARAPL1, RPS6, RSAD2, HM13, OASL, MT1X, JUN, CCL4L2, DRAP1, IFIT2, CXCR4, RPS3A, BAG1, IFITM1, ISG15, UBE2L6, IFIT1, RPL3, SLA, ALOX5AP, TYMP, KLF2, IFI44L, NT5C3A, LAG3, CD69, OAS1, GNLY, PLP2, RPS5, GAPDH, RTP4, MGAT1, PLSCR1, RPL5, PARP9, RPL4, RPSA, MX1, LY6E, ADA, KLF6, HLA-B, PRF1, IRF7, IFI44, CMC1, CXCR6, STAT2, EEIG1, RPLP0, SRGN, HERC5, RPL10A, CMPK2, IFITM2, S100A4, SAMD9L, ZFP36L1, USP18, RPL21, STAT1, MT-ATP8, MT-CO2, MCL1, PLAAT4, ACTB, EEF1A1, MT2A, TAGAP, TNFSF10, DUSP1, LGALS9, RPS27A, ACTG1, RPS18, CCL4, OAS3, IFIT3, PFN1, SOCS1, SUSD3
